Paper: PMC12676700
Source: Rummagene, which extracts columns of genes from supplementary tables. Genes are given as human symbols even where the study used another organism, and not in the table's order.

Column: fpsyg-16-1691422.nxml-Table_4-Construct
Genes (5): GHRH, CFTR, PC, AR, ENG
